Paper: PMC13399148
Source: Rummagene, which extracts columns of genes from supplementary tables. Genes are given as human symbols even where the study used another organism, and not in the table's order.

Column: MOL2-9999-0-s007.pdf-0-Gene; MOL2-20-2243-s001.pdf-0-Gene
Genes (12): BRCA1 BRCA2 BRIP1 FANCM MLH1 NF1 PPM1D RAD51C RAD51D SLX4 TP53 XRCC2
